Source: Rummagene, which extracts columns of genes from supplementary tables. Genes are given as human symbols even where the study used another organism, and not in the table's order.

Genes (7): ERBIN FAP ICA1 ITGB1BP2 LAT2 PPP1R9B STK24
Column: CAM4-14-e70570.nxml-TABLE_2-Protein1

Genes (6): IRAK1 LAT2 SPRY2 TDRKH THBS4 YTHDF3
Column: CAM4-14-e70570.nxml-TABLE_2-Protein2

Genes (744): AARSD1 ABHD14B ABL1 ACAA1 ACE2 ACOX1 ACVRL1 ACY1 ADA2 ADAM22 ADAM23 ADAMTS15 ADAMTS8 ADGRE2 ADGRE5 ADGRG2 ADH4 ADM AGRN AGRP AGXT AHCY AHSP AIF1 AIFM1 AK1 AKR1B1 AKT1S1 ALCAM ALDH1A1 ALPP AMBP AMFR ANG ANGPT1 ANGPTL3 ANPEP ANXA11 ANXA3 ANXA4 AOC3 APBB1IP APEX1 APOM APP APRT ARG1 ARHGAP1 ARHGAP25 ARHGEF12 ARSA ARSB ART3 ASGR1 ATG4A ATOX1 ATP5IF1 ATXN10 AXIN1 AXL AZU1 B4GALT1 BACH1 BAG6 BAIAP2 BANK1 BAX BCAM BCAN BCL2L11 BCR BIN2 BIRC2 BLMH BLVRB BMP6 BPIFB1 BSG BST2 BTN2A1 C1QTNF1 C2 C4BPB CA1 CA13 CA2 CA3 CA4 CA5A CA6 CA9 CALCOCO1 CAMKK1 CANT1 CAPG CARHSP1 CASP10 CASP2 CASP3 CASP8 CBLN4 CC2D1A CCDC80 CCL11 CCL13 CCL14 CCL15 CCL17 CCL18 CCL2 CCL22 CCL25 CCL28 CCL3 CCL5 CCN1 CCN2 CCN3 CCN5 CCT5 CD109 CD160 CD163 CD164 CD1C CD200 CD200R1 CD209 CD22 CD244 CD27 CD274 CD276 CD2AP CD300C CD300E CD300LG CD302 CD34 CD38 CD4 CD40 CD40LG CD46 CD48 CD5 CD55 CD58 CD59 CD6 CD63 CD69 CD74 CD79B CD83 CD84 CD93 CD99 CD99L2 CDC27 CDC37 CDCP1 CDH1 CDH17 CDH2 CDH3 CDH5 CDH6 CDHR2 CDKN1A CDKN2D CDON CDSN CEACAM1 CEACAM5 CEACAM8 CEBPB CELA3A CEP20 CEP43 CEP85 CERT1 CETN2 CGREF1 CHAC2 CHGB CHI3L1 CHMP1A CHRDL1 CIAPIN1 CKAP4 CLC CLEC14A CLEC1A CLEC1B CLEC4D CLEC4G CLIP2 CLMP CLPP CLPS CLSTN2 CNDP1 CNPY4 CNST CNTN1 CNTN2 CNTN3 CNTN5 CNTNAP2 COL18A1 COL1A1 COL6A3 COLEC12 COMP COMT CORO1A COX5B CPA1 CPA2 CPB1 CPM CPPED1 CPXM1 CR2 CRACR2A CRADD CREG1 CRELD2 CRHBP CRIM1 CRIP2 CRKL CRTAM CSF1 CST3 CST6 CST7 CTF1 CTRB1 CTRC CTSC CTSD CTSF CTSO CTSZ CX3CL1 CXADR CXCL1 CXCL10 CXCL11 CXCL12 CXCL16 CXCL17 CXCL3 CXCL5 CXCL6 CXCL9 DAB2 DAG1 DAPP1 DARS1 DBI DBNL DCBLD2 DCTN1 DCTN6 DCXR DDR1 DECR1 DFFA DGKZ DIABLO DKK1 DKK3 DKK4 DLK1 DLL1 DNAJA2 DNAJB1 DNMBP DNPH1 DOK2 DPP4 DPP6 DPP7 DRAXIN DRG2 DSC2 DSG3 DSG4 EBAG9 EDAR EFEMP1 EFNA1 EFNA4 EGF EGFR EGLN1 EIF4B EIF4EBP1 EIF4G1 ELOA ENG ENO1 ENO2 ENPP2 ENPP7 EPCAM EPHA1 EPHB4 EPHB6 EPO EPS8L2 ERBB2 ERBB3 ERBB4 ERBIN EREG ERP44 ESAM F11R F2R F3 F7 F9 FABP1 FABP2 FABP4 FABP5 FADD FAM3B FAM3C FAP FBP1 FCAR FCER2 FCGR2A FCGR2B FCRL1 FCRL2 FCRL5 FCRL6 FEN1 FGF19 FGF2 FGF21 FGFR2 FGR FHIT FIS1 FKBP1B FKBP4 FKBP5 FLI1 FLRT2 FLT1 FLT3 FLT4 FMNL1 FOLR1 FOLR2 FOLR3 FOXO1 FOXO3 FST FSTL3 FURIN FUT8 FXN FXYD5 FYB1 GAL GALNT10 GAS6 GFER GFRA1 GFRA2 GFRA3 GGH GGT1 GLB1 GLO1 GLOD4 GLRX GMPR GNLY GOLM2 GOPC GP1BA GP2 GP6 GPC1 GPKOW GRAP2 GRPEL1 GSTA1 GSTA3 GUCA2A GYS1 GZMA GZMB GZMH HAGH HARS1 HAVCR2 HBEGF HBQ1 HCLS1 HEXIM1 HGF HMBS HMOX2 HNMT HNRNPK HPCAL1 HPGDS HS6ST1 HSD11B1 HSPA1A HSPB1 HSPB6 HSPG2 HTRA2 HYAL1 HYOU1 ICA1 ICAM1 ICAM2 ICAM3 ICOSLG IDS IFNGR1 IGF2R IGFBP1 IGFBP4 IGFBP6 IGSF8 IKBKG IL15 IL16 IL18BP IL19 IL1R1 IL1R2 IL1RN IL2RA IL5RA IL6ST IMPA1 INPP1 INPPL1 IPCEF1 IQGAP2 IRAG2 IRAK1 IRAK4 ITGA11 ITGA5 ITGA6 ITGAM ITGAV ITGB1 ITGB1BP2 ITGB5 ITIH3 JAM2 KAZALD1 KDR KIFBP KIRREL2 KITLG KLK10 KLK11 KLK6 KLK8 KLRB1 KLRD1 KYAT1 KYNU L1CAM LACTB2 LAG3 LAIR1 LAMA4 LAMP3 LAT LAT2 LAYN LBR LCN2 LDLR LEPR LGALS1 LGALS4 LGALS8 LGALS9 LGMN LHPP LPCAT2 LRP11 LSP1 LTA LTBP2 LTBR LXN LY6D LY96 LYN MAD1L1 MANF MANSC1 MAP2K6 MAP3K5 MAP4K5 MARCO MATN2 MAVS MAX MB MCAM MCFD2 MED18 MEGF10 MEGF9 MEPE MESD MET METAP1D METAP2 MGLL MIA MIF MITD1 MLN MME MMP1 MMP8 MMP9 MNDA MOG MPHOSPH8 MPI MPIG6B MPO MSR1 MSRA MSTN MVK MYOC MZB1 NAAA NADK NBL1 NBN NCF2 NCK2 NCS1 NECTIN2 NECTIN4 NELL2 NFASC NFATC1 NID1 NMNAT1 NOTCH1 NOTCH3 NPDC1 NPY NRCAM NSFL1C NT5C3A NTRK2 NTRK3 NUB1 NUCB2 NUDT5 OLR1 OMD OSCAR OSM P4HB PAEP PAG1 PAMR1 PARK7 PARP1 PCDH1 PCDH17 PDCD1 PDCD5 PDGFA PDGFB PDGFC PDLIM7 PEAR1 PEBP1 PECAM1 PFKFB2 PIK3AP1 PIK3IP1 PILRA PILRB PKLR PLA2G15 PLA2G1B PLA2G4A PLAU PLAUR PLIN1 PLIN3 PLPBP PLXNA4 PLXNB2 PLXNB3 PMVK PODXL2 PON2 PPCDC PPME1 PPP1R12A PPP1R2 PPP1R9B PRCP PRDX3 PRKAR1A PRKRA PRTFDC1 PRTN3 PSMD9 PSME2 PSRC1 PTPN1 PTPN6 PTPRF PTPRM PTPRN2 PVALB QDPR QPCT RARRES2 REG1A REG1B REG4 RELT RETN RGMA RGMB RHOC RIGI RILP RNF41 ROBO1 ROBO2 ROR1 RRM2B RSPO1 RWDD1 S100A11 S100A12 S100A4 SAMD9L SCAMP3 SCARA5 SCARF1 SCARF2 SCG2 SCG3 SCLY SDC4 SELP SEMA4D SEMA7A SERPINB1 SERPINB6 SERPINE1 SEZ6L SF3B4 SFTPA2 SH2B3 SIAE SIGLEC1 SIRT2 SKAP2 SLAMF7 SLC27A4 SMAD1 SMPD1 SNAP23 SNAP29 SNX9 SORT1 SOST SPARC SPINK1 SPINK5 SPINT1 SPINT2 SPRY2 SRC SRPK2 SSC4D STAMBP STAT5B STIP1 STK11 STK24 STK4 STX4 STX8 SUGT1 SULT1A1 SUSD1 TACC3 TARBP2 TBC1D23 TBC1D5 TBCB TBCC TCL1A TDRKH TFF1 TGFBI TGFBR2 THY1 TIA1 TIMP3 TINAGL1 TMSB10 TNC TNF TNFRSF11A TNFRSF11B TNFRSF13B TNFRSF13C TNFRSF14 TNFRSF1A TNFRSF4 TNFRSF8 TNFSF12 TRAF2 USP8 VASH1 VEGFC
Column: CAM4-14-e70570-s002.csv--Protein1; CAM4-14-e70570-s006.csv--Protein1

Genes (759): ADGRE5 ADH4 AKT3 ANXA3 ANXA4 APP APRT ASGR1 AXIN1 B4GALT1 B4GAT1 BACH1 BANK1 BCR BID BIN2 BLVRB BMP6 BSG BTN2A1 BTN3A2 C19orf12 CA1 CA13 CA2 CA3 CA5A CALCOCO1 CAPG CASP10 CASP3 CASP8 CBLIF CC2D1A CCL13 CCL17 CCL18 CCL2 CCL22 CCL23 CCL27 CCL28 CCL4 CCL5 CCL7 CCL8 CCN1 CCN2 CCS CCT5 CD163 CD164 CD200 CD207 CD2AP CD300LF CD300LG CD40 CD40LG CD58 CD59 CD6 CD63 CD69 CD79B CD84 CD93 CD99 CD99L2 CDH1 CDH17 CDH5 CDHR2 CDKN1A CDKN2D CEACAM1 CEACAM8 CEP43 CEP85 CHAC2 CHI3L1 CHMP1A CHRDL1 CIAPIN1 CKAP4 CLEC14A CLEC1B CLEC4G CLEC6A CLEC7A CLIP2 CLMP CNPY4 CNST CNTN1 CNTN4 CNTNAP2 COL18A1 COL4A1 COL6A3 COLEC12 COMP COMT CORO1A CPA1 CPB1 CPM CPXM1 CRACR2A CRADD CREG1 CRELD2 CRIM1 CRKL CRTAM CSF1 CST3 CST6 CTRB1 CTRC CTSV CTSZ CXADR CXCL10 CXCL11 CXCL13 CXCL16 CXCL3 CXCL5 CXCL6 CXCL8 CXCL9 DAB2 DAG1 DAPP1 DARS1 DBI DBNL DCBLD2 DCTN1 DCXR DECR1 DFFA DIABLO DKK1 DLL1 DNAJA2 DNAJB1 DNER DNMBP DNPH1 DOK2 DPP10 DPP4 DPP6 DPP7 DPY30 DSC2 DSG2 DSG4 EDAR EFEMP1 EFNA4 EGF EGFR EIF4B EIF4EBP1 EIF4G1 ELOA ENG ENO2 ENPP2 ENPP7 ENTPD5 EPHA1 EPHB4 EPHB6 EPO ERBB3 ERBIN EREG ERP44 ESAM EZR F11R F2R F3 F7 F9 FABP2 FABP5 FABP9 FADD FAM3C FAP FCER2 FCGR2B FCRL1 FCRL2 FCRL5 FCRL6 FETUB FGF19 FGF21 FHIT FIS1 FKBP1B FKBP4 FKBP5 FLT3LG FOLR2 FOLR3 FOXO1 FOXO3 FSTL3 FURIN FUS FUT8 FXN FXYD5 FYB1 GAL GALNT3 GAS6 GFER GFRA1 GFRA3 GGT1 GGT5 GLB1 GLOD4 GLRX GMPR GOLM2 GOPC GP1BA GP2 GP6 GPA33 GPC1 GPKOW GPR37 GRAP2 GRK5 GRPEL1 GSTA1 GUCA2A GUSB GYS1 GZMA GZMB GZMH HAGH HARS1 HAVCR1 HAVCR2 HBEGF HBQ1 HCLS1 HEXIM1 HGF HMBS HNMT HNRNPK HPCAL1 HSPA1A HSPB1 HSPG2 HTRA2 HYOU1 ICA1 ICAM1 ICAM2 ICAM3 ICAM4 IDUA IFNGR1 IGF2R IGFBP2 IGFBP6 IGFBP7 IGSF3 IGSF8 IKBKG IL10RB IL15 IL16 IL18BP IL19 IL1R2 IL1RN IL36R IL4R IL6 IL7R IMPA1 ING1 INHBC INPP1 INPPL1 IPCEF1 IRAG2 IRAK1 IRAK4 ITGA5 ITGA6 ITGAV ITGB1 ITGB1BP2 ITGB2 ITGB5 ITGB6 ITGB7 JAM2 KDR KEL KIFBP KIR2DL3 KIRREL2 KITLG KLB KLK1 KLK11 KLK6 KLK8 KLRB1 KLRD1 KRT18 KYAT1 KYNU LACTB2 LAG3 LAIR1 LAMA4 LAMP2 LAMP3 LAT LAT2 LAYN LBP LBR LCN2 LEP LEPR LGALS4 LGALS8 LGALS9 LGMN LHPP LIFR LILRA2 LILRA5 LILRB1 LILRB4 LRP11 LRRC25 LRRN1 LSP1 LTA LTBP2 LTBR LY6D LY9 LY96 LYN MAD1L1 MANF MANSC1 MAP2K6 MAP3K5 MAP4K5 MARCO MATN2 MAVS MAX MCAM MCFD2 MDK MED18 MEGF10 MEGF9 MERTK MESD MET METAP1D METAP2 MFAP5 MGLL MGMT MIF MITD1 MME MMP3 MMP8 MMP9 MOG MPHOSPH8 MPI MPIG6B MPO MSLN MSR1 MSRA MVK MYO9B MYOC MZB1 MZT1 NAAA NADK NBL1 NCAM1 NCAM2 NCAN NCF2 NCK2 NCR1 NCS1 NECTIN2 NECTIN4 NELL1 NELL2 NFATC1 NID1 NID2 NMNAT1 NOS1 NOS3 NOTCH1 NOTCH3 NPDC1 NPTXR NPY NRCAM NRP2 NSFL1C NT5C3A NT5E NTRK2 NTRK3 NUB1 NUCB2 NUDC NUDT2 NUDT5 OGN OLR1 OMD OSM OXT P4HB PADI4 PARK7 PARP1 PBLD PCDH1 PCDH17 PCSK9 PDCD1 PDCD1LG2 PDCD5 PDGFA PDGFB PDGFRA PDLIM7 PEAR1 PEBP1 PECAM1 PFKFB2 PGF PGLYRP1 PI3 PIK3AP1 PIK3IP1 PILRA PILRB PKLR PLA2G10 PLA2G15 PLA2G1B PLA2G4A PLAUR PLIN3 PLPBP PLTP PLXNA4 PLXNB2 PLXNB3 PM20D1 PMVK PNLIPRP2 PODXL PODXL2 POLR2F PON3 PPCDC PPIB PPME1 PPP1R12A PPP1R2 PPP1R9B PPP3R1 PRCP PRDX3 PRDX5 PRDX6 PRKAB1 PRKAR1A PRKRA PROC PROK1 PRSS2 PRSS27 PRSS8 PRTFDC1 PRTN3 PSIP1 PSMD9 PSME1 PSME2 PSMG3 PSRC1 PTGDS PTPN1 PTPN6 PTPRF PTPRM PTPRN2 PTPRS PTS PVALB PVR PXN QDPR RAB37 RAB6A RABEPK RABGAP1L RAD23B RARRES2 RASSF2 RBKS RBP2 RBP5 REG1A REG1B REG3A REG4 RELT RET RETN RGMA RGMB RHOC RIGI RILP RNASE3 RNASET2 RNF41 ROBO1 ROBO2 ROR1 RRM2B RSPO1 RSPO3 RTBDN RWDD1 S100A11 S100A12 S100A4 S100P SAMD9L SCAMP3 SCARA5 SCARB2 SCARF1 SCARF2 SCG2 SCG3 SCLY SCRN1 SDC1 SDC4 SELE SELP SEMA3F SEMA4D SEMA7A SEPTIN9 SERPINB1 SERPINB6 SERPINB8 SERPINB9 SERPINE1 SESTD1 SETMAR SEZ6L SEZ6L2 SFRP1 SFTPA2 SFTPD SH2B3 SHMT1 SIAE SIGLEC1 SIGLEC7 SIRPB1 SIRT2 SKAP2 SLAMF7 SLC27A4 SMAD1 SMARCA2 SMOC1 SMOC2 SMPD1 SMPDL3A SNAP23 SNAP29 SNCG SNX9 SOD1 SOD2 SORD SORT1 SOST SPARC SPINK1 SPINK4 SPINK5 SPINT1 SPINT2 SPON1 SPON2 SPP1 SPRY2 SRC SRP14 SRPK2 SSC4D SSC5D ST6GAL1 STAMBP STAT5B STC1 STIP1 STK11 STK24 STK4 STX4 STX8 SUGT1 SULT1A1 SULT2A1 SUMF2 SUSD1 SUSD2 TACC3 TAFA5 TANK TARBP2 TBC1D17 TBC1D23 TBC1D5 TBCB TBCC TBL1X TCL1A TDRKH TEK TFF2 TFF3 TFPI TFPI2 TFRC TGFA TGFB1 TGFBI TGFBR2 TGFBR3 TGM2 THBD THBS2 THBS4 THOP1 THPO THY1 TIA1 TIE1 TIMD4 TIMP1 TIMP3 TJAP1 TMPRSS15 TMPRSS5 TMSB10 TNC TNFRSF10A TNFRSF10B TNFRSF10C TNFRSF11A TNFRSF11B TNFRSF12A TNFRSF13B TNFRSF13C TNFRSF14 TNFRSF19 TNFRSF1A TNFRSF1B TNFRSF21 TNFRSF4 TNFRSF8 TNFRSF9 TNFSF10 TNFSF11 TNFSF12 TNFSF13 TNFSF13B TNFSF14 TPMT TPP1 TRAF2 TREM2 TREML2 TRIAP1 TRIM5 TST TXLNA TXNDC15 TXNDC5 TXNRD1 TYMP TYRO3 UBAC1 ULBP2 UMOD USO1 USP8 UXS1 VASH1 VASN VCAM1 VEGFA VEGFC VNN2 VPS37A VPS53 VSIR VTA1 VWA1 VWC2 VWF WARS1 WASF1 WFDC12 WWP2 YES1 YTHDF3 ZBTB16
Column: CAM4-14-e70570-s002.csv--Protein2

Genes (758): ADGRE5 ADH4 AKT3 ANXA3 ANXA4 APP APRT ASGR1 AXIN1 B4GALT1 B4GAT1 BACH1 BANK1 BCR BID BIN2 BLVRB BMP6 BSG BTN2A1 BTN3A2 C19orf12 CA1 CA13 CA2 CA3 CA5A CALCOCO1 CAPG CASP10 CASP3 CASP8 CBLIF CC2D1A CCL13 CCL17 CCL18 CCL2 CCL22 CCL23 CCL27 CCL28 CCL4 CCL5 CCL7 CCL8 CCN1 CCN2 CCS CCT5 CD163 CD164 CD200 CD207 CD2AP CD300LF CD300LG CD40 CD40LG CD58 CD59 CD6 CD63 CD69 CD79B CD84 CD93 CD99 CD99L2 CDH1 CDH17 CDH5 CDHR2 CDKN1A CDKN2D CEACAM1 CEACAM8 CEP43 CEP85 CHAC2 CHI3L1 CHMP1A CHRDL1 CIAPIN1 CKAP4 CLEC14A CLEC1B CLEC4G CLEC6A CLEC7A CLIP2 CLMP CNPY4 CNST CNTN1 CNTN4 CNTNAP2 COL18A1 COL4A1 COL6A3 COLEC12 COMP COMT CORO1A CPA1 CPB1 CPM CPXM1 CRACR2A CRADD CREG1 CRELD2 CRIM1 CRKL CRTAM CSF1 CST3 CST6 CTRB1 CTRC CTSV CTSZ CXADR CXCL10 CXCL11 CXCL13 CXCL16 CXCL3 CXCL5 CXCL6 CXCL8 CXCL9 DAB2 DAG1 DAPP1 DARS1 DBI DBNL DCBLD2 DCTN1 DCXR DECR1 DFFA DIABLO DKK1 DLL1 DNAJA2 DNAJB1 DNER DNMBP DNPH1 DOK2 DPP10 DPP4 DPP6 DPP7 DPY30 DSC2 DSG2 DSG4 EDAR EFEMP1 EFNA4 EGF EGFR EIF4B EIF4EBP1 EIF4G1 ELOA ENG ENO2 ENPP2 ENPP7 ENTPD5 EPHA1 EPHB4 EPHB6 EPO ERBB3 ERBIN EREG ERP44 ESAM EZR F11R F2R F3 F7 F9 FABP2 FABP9 FADD FAM3C FAP FCER2 FCGR2B FCRL1 FCRL2 FCRL5 FCRL6 FETUB FGF19 FGF21 FHIT FIS1 FKBP1B FKBP4 FKBP5 FLT3LG FOLR2 FOLR3 FOXO1 FOXO3 FSTL3 FURIN FUS FUT8 FXN FXYD5 FYB1 GAL GALNT3 GAS6 GFER GFRA1 GFRA3 GGT1 GGT5 GLB1 GLOD4 GLRX GMPR GOLM2 GOPC GP1BA GP2 GP6 GPA33 GPC1 GPKOW GPR37 GRAP2 GRK5 GRPEL1 GSTA1 GUCA2A GUSB GYS1 GZMA GZMB GZMH HAGH HARS1 HAVCR1 HAVCR2 HBEGF HBQ1 HCLS1 HEXIM1 HGF HMBS HNMT HNRNPK HPCAL1 HSPA1A HSPB1 HSPG2 HTRA2 HYOU1 ICA1 ICAM1 ICAM2 ICAM3 ICAM4 IDUA IFNGR1 IGF2R IGFBP2 IGFBP6 IGFBP7 IGSF3 IGSF8 IKBKG IL10RB IL15 IL16 IL18BP IL19 IL1R2 IL1RN IL36R IL4R IL6 IL7R IMPA1 ING1 INHBC INPP1 INPPL1 IPCEF1 IRAG2 IRAK1 IRAK4 ITGA5 ITGA6 ITGAV ITGB1 ITGB1BP2 ITGB2 ITGB5 ITGB6 ITGB7 JAM2 KDR KEL KIFBP KIR2DL3 KIRREL2 KITLG KLB KLK1 KLK11 KLK6 KLK8 KLRB1 KLRD1 KRT18 KYAT1 KYNU LACTB2 LAG3 LAIR1 LAMA4 LAMP2 LAMP3 LAT LAT2 LAYN LBP LBR LCN2 LEP LEPR LGALS4 LGALS8 LGALS9 LGMN LHPP LIFR LILRA2 LILRA5 LILRB1 LILRB4 LRP11 LRRC25 LRRN1 LSP1 LTA LTBP2 LTBR LY6D LY9 LY96 LYN MAD1L1 MANF MANSC1 MAP2K6 MAP3K5 MAP4K5 MARCO MATN2 MAVS MAX MCAM MCFD2 MDK MED18 MEGF10 MEGF9 MERTK MESD MET METAP1D METAP2 MFAP5 MGLL MGMT MIF MITD1 MME MMP3 MMP8 MMP9 MOG MPHOSPH8 MPI MPIG6B MPO MSLN MSR1 MSRA MVK MYO9B MYOC MZB1 MZT1 NAAA NADK NBL1 NCAM1 NCAM2 NCAN NCF2 NCK2 NCR1 NCS1 NECTIN2 NECTIN4 NELL1 NELL2 NFATC1 NID1 NID2 NMNAT1 NOS1 NOS3 NOTCH1 NOTCH3 NPDC1 NPTXR NPY NRCAM NRP2 NSFL1C NT5C3A NT5E NTRK2 NTRK3 NUB1 NUCB2 NUDC NUDT2 NUDT5 OGN OLR1 OMD OSM OXT P4HB PADI4 PARK7 PARP1 PBLD PCDH1 PCDH17 PCSK9 PDCD1 PDCD1LG2 PDCD5 PDGFA PDGFB PDGFRA PDLIM7 PEAR1 PEBP1 PECAM1 PFKFB2 PGF PGLYRP1 PI3 PIK3AP1 PIK3IP1 PILRA PILRB PKLR PLA2G10 PLA2G15 PLA2G1B PLA2G4A PLAUR PLIN3 PLPBP PLTP PLXNA4 PLXNB2 PLXNB3 PM20D1 PMVK PNLIPRP2 PODXL PODXL2 POLR2F PON3 PPCDC PPIB PPME1 PPP1R12A PPP1R2 PPP1R9B PPP3R1 PRCP PRDX3 PRDX5 PRDX6 PRKAB1 PRKAR1A PRKRA PROC PROK1 PRSS2 PRSS27 PRSS8 PRTFDC1 PRTN3 PSIP1 PSMD9 PSME1 PSME2 PSMG3 PSRC1 PTGDS PTPN1 PTPN6 PTPRF PTPRM PTPRN2 PTPRS PTS PVALB PVR PXN QDPR RAB37 RAB6A RABEPK RABGAP1L RAD23B RARRES2 RASSF2 RBKS RBP2 RBP5 REG1A REG1B REG3A REG4 RELT RET RETN RGMA RGMB RHOC RIGI RILP RNASE3 RNASET2 RNF41 ROBO1 ROBO2 ROR1 RRM2B RSPO1 RSPO3 RTBDN RWDD1 S100A11 S100A12 S100A4 S100P SAMD9L SCAMP3 SCARA5 SCARB2 SCARF1 SCARF2 SCG2 SCG3 SCLY SCRN1 SDC1 SDC4 SELE SELP SEMA3F SEMA4D SEMA7A SEPTIN9 SERPINB1 SERPINB6 SERPINB8 SERPINB9 SERPINE1 SESTD1 SETMAR SEZ6L SEZ6L2 SFRP1 SFTPA2 SFTPD SH2B3 SHMT1 SIAE SIGLEC1 SIGLEC7 SIRPB1 SIRT2 SKAP2 SLAMF7 SLC27A4 SMAD1 SMARCA2 SMOC1 SMOC2 SMPD1 SMPDL3A SNAP23 SNAP29 SNCG SNX9 SOD1 SOD2 SORD SORT1 SOST SPARC SPINK1 SPINK4 SPINK5 SPINT1 SPINT2 SPON1 SPON2 SPP1 SPRY2 SRC SRP14 SRPK2 SSC4D SSC5D ST6GAL1 STAMBP STAT5B STC1 STIP1 STK11 STK24 STK4 STX4 STX8 SUGT1 SULT1A1 SULT2A1 SUMF2 SUSD1 SUSD2 TACC3 TAFA5 TANK TARBP2 TBC1D17 TBC1D23 TBC1D5 TBCB TBCC TBL1X TCL1A TDRKH TEK TFF2 TFF3 TFPI TFPI2 TFRC TGFA TGFB1 TGFBI TGFBR2 TGFBR3 TGM2 THBD THBS2 THBS4 THOP1 THPO THY1 TIA1 TIE1 TIMD4 TIMP1 TIMP3 TJAP1 TMPRSS15 TMPRSS5 TMSB10 TNC TNFRSF10A TNFRSF10B TNFRSF10C TNFRSF11A TNFRSF11B TNFRSF12A TNFRSF13B TNFRSF13C TNFRSF14 TNFRSF19 TNFRSF1A TNFRSF1B TNFRSF21 TNFRSF4 TNFRSF8 TNFRSF9 TNFSF10 TNFSF11 TNFSF12 TNFSF13 TNFSF13B TNFSF14 TPMT TPP1 TRAF2 TREM2 TREML2 TRIAP1 TRIM5 TST TXLNA TXNDC15 TXNDC5 TXNRD1 TYMP TYRO3 UBAC1 ULBP2 UMOD USO1 USP8 UXS1 VASH1 VASN VCAM1 VEGFA VEGFC VNN2 VPS37A VPS53 VSIR VTA1 VWA1 VWC2 VWF WARS1 WASF1 WFDC12 WWP2 YES1 YTHDF3 ZBTB16
Column: CAM4-14-e70570-s006.csv--Protein2

Genes (12): ERBIN FAP ICA1 IRAK1 ITGB1BP2 LAT2 PPP1R9B SPRY2 STK24 TDRKH THBS4 YTHDF3
Column: CAM4-14-e70570-s004.xlsx-Sheet1-id_exposure; CAM4-14-e70570-s003.csv--Exposure

Paper: PMC11705445
